Paper: PMC4908486
Gene lists read by software from the paper's tables and supplementary files (Rummagene). Names were converted to human gene symbols, whatever the organism studied; row order is not kept.

Column: PHY2-4-e12789.nxml--Gene_symbol
Caption: By using the NLP (natural language processing) algorithms in the Genespring software, interactions between RPS**6**  mRNA transcripts related to ubiquitin and proteasome degradation of proteins, with significantly altered expression in muscle tissue from patients receiving overnight infusion of TPN at constant rate compared to saline‐infused control patientsFBXO3USP28UBAP2LFBXO32UBL4BFBXL20UBE4AUBE2G1FBXO46USP3
Genes (10): FBXL20 FBXO3 FBXO32 FBXO46 UBAP2L UBE2G1 UBE4A UBL4B USP28 USP3
